Source: Rummagene, which extracts columns of genes from supplementary tables. Genes are given as human symbols even where the study used another organism, and not in the table's order.

Genes (22): AHCYL1, ATE1, BICC1, CDK14, CHN2, CPD, CREB5, CTBP2, CTNNA3, DISC1, EDRF1, FGFR2, MCU, PKD2L1, RBM20, RNLS, ROCK1, TACC2, TBC1D4, TNS2, WAC, WDR11
Column: 41586_2022_5066_MOESM3_ESM.xlsx-HMF-Down_gene_symbol
Caption: To assess whether genomic alterations producing FGFR2ΔE**1**  A list of FGFR2 REs identified in the HMF cohort

Genes (80): ABLIM1, ADAM12, ADAMTS14, ADK, ALDH18A1, ARHGAP22, ARMH3, ATE1, BICC1, BTBD16, BUB3, C10orf88, CACUL1, CAMK2G, CASP7, CCAR1, CCDC186, CCDC6, CCSER2, CDK1, CELF2, CFAP58, CPEB3, CREM, CTNNA3, CUBN, DDX21, DMBT1, DOCK1, EEF1AKMT2, EIF3A, FGFR2, GFRA1, GRK5, HSPA12A, HTRA1, INA, ITGB1, ITIH2, ITIH5, JMJD1C, KCNMA1, KIAA1217, LIPJ, MCU, MYOZ1, MYPN, NRAP, NRBF2, NRG3, NSMCE4A, OPTN, PKD2L1, PLCE1, PLEKHA1, PLEKHS1, PNLIPRP2, PPIF, PRDX3, PRXL2A, PTEN, RAB11FIP2, RBM20, SEC23IP, SFMBT2, SHTN1, SIRT1, SLC18A2, SLIT1, SORBS1, ST8SIA6, SUFU, TACC2, TBATA, TCERG1L, TRIM8, VCL, WAC, WDR11, ZMYND11
Column: 41586_2022_5066_MOESM16_ESM.xlsx-ED_Fig_2d-Gene_2

Genes (20): AHCYL1, ATE1, BEND3, BICC1, CASP7, CCDC186, CCDC6, CTNNA3, FGFR2, FILIP1, KIAA1217, NOL4, NRAP, PAWR, SHTN1, SORBS1, TACC2, TRIM8, VCL, WAC
Column: 41586_2022_5066_MOESM16_ESM.xlsx-ED_Fig_2h-Partner_label

Genes (14): CCND1, CDH1, ERBB2, ESR1, FGF19, FGF3, FGF4, FGFR1, KAT6A, MYC, PIK3CA, PTEN, TP53, ZNF703
Column: 41586_2022_5066_MOESM4_ESM.xlsx-FMI_related_to_Fig_3b-Gene; 41586_2022_5066_MOESM4_ESM.xlsx-FMI_related_to_Fig_3c-Unnamed_0
Caption: We next analysed oncogenomic data from Foundation Medicine (FMI) derived from **2**  A list of FGFR2 alterations identified in the FMI cohort, and the sample size and statistical details related to Fig. 3b,c and Extended Data Fig. 10b,c,e

Genes (29): APC, ARID1A, ATM, BAP1, BCOR, CCND1, CCNE1, CDH1, CDKN2A, CDKN2B, CTCF, CTNNB1, ERBB2, ESR1, FBXW7, FGF19, FGF3, FGF4, KRAS, MCL1, MYC, NF1, PBRM1, PIK3CA, PIK3R1, PTEN, RB1, RNF43, TP53
Column: 41586_2022_5066_MOESM4_ESM.xlsx-FMI_related_to_ED_Fig_10b-Gene; 41586_2022_5066_MOESM4_ESM.xlsx-FMI_related_to_ED_Fig_10c-Unnamed_0

Genes (14): APC, ARID1A, BAP1, CCND1, CCNE1, ERBB2, FGF19, FGF3, FGF4, KRAS, MYC, PIK3CA, PTEN, TP53
Column: 41586_2022_5066_MOESM4_ESM.xlsx-FMI_related_to_ED_Fig_10e-Gene

Genes (23): ACLY, AKT1S1, BAD, CAD, EIF4B, EIF4EBP1, ERF, FGFR2, FOXO3, GSK3B, JUN, JUNB, LARP1, MAP1B, MAP2K1, MAP2K2, MAPK1, MAPK3, PAK1, PXN, RPS6, RPS6KA3, TBC1D1
Column: 41586_2022_5066_MOESM18_ESM.xlsx-ED_Fig_5e-Global_expression_proteomics_expression_of_candidate_proteins_shown_in_Figure_2b

Paper: PMC9436779
